Paper: PMC8004388
Source: Rummagene, which extracts columns of genes from supplementary tables. Genes are given as human symbols even where the study used another organism, and not in the table's order.

Column: 40738_2021_100_MOESM1_ESM.docx-0-Additional_file_1_Primers_used_throughout_this_study
Caption: 300 ng total RNA was converted to cDNA using SuperScript™ III First-Strand Synthesis System (**1**)  Additional file 1. Primers used throughout this study
Genes (14): NRARP HES5 MAML1 PGR HES1 ANKRD1 DPP4 HEY1 CCN2 ESR1 RBPJ SPP1 YAP1 LIF
